Paper: PMC11058262 (part 3 of 3)
Gene lists read by software from the paper's tables and supplementary files (Rummagene). Names were converted to human gene symbols, whatever the organism studied; row order is not kept.

Column: HSR2-7-e2079-s006.xlsx-PPI-node2
Genes (168): AZIN1 COPB2 PDCD6IP STAM CCT4 SCFD1 TOMM20 DDX21 C5orf22 SEC23B SRSF8 AIMP1 NECAP1 FBXO3 SYBU TMEM33 UAP1 SEC63 UQCRC2 PRPS1 USP9X LMBRD1 EIF2AK3 UFM1 OXA1L ELP4 MFN1 BPNT2 PPIA GOT1 KIF1B TMED2 PDHX CNOT7 RPF1 PPP2CA HIPK2 TM9SF2 TOB1 USO1 LGR4 IARS2 SNX2 BCAS2 ACP1 HAT1 POLR2K XPOT MRPS27 SEC24B MIA3 GFPT1 ALG9 RSL24D1 COX7A2L KYAT3 ESD ARCN1 CREB3L1 NCOA4 SLC33A1 RAD23B LARP1 TMX1 AUH ACSL1 OXSR1 ME2 ARFGAP3 ACAT1 RANBP2 PEX7 RAD17 SEC61A1 SUCLG2 P4HB TRAM1 UFL1 COPS3 HNRNPA0 ECI2 SERP1 LTN1 LRRC8B SSR3 GSPT1 SRP72 ABCE1 USP25 SRP54 AKAP13 LIN7C UBE2G1 SLC25A6 MRPS30 CDK8 PRDX3 RTN3 CAT SSR1 NOL11 ATP5F1C TARS1 COX5A ERGIC2 VLDLR RDX NAE1 RHOBTB3 NUP153 APOO PSMD12 ODR4 AASDHPPT LAMP2 ABAT CTBS RABGGTB ODC1 HSD17B12 ENSA SEC22B EIF2S1 TAF2 SCAMP1 KPNA3 RAF1 MTCH2 SLC30A1 PTDSS1 CHD1 EEF2 RHOT1 SPTLC1 MRPL39 ADIPOR2 RAB5A PRPF8 PGM3 ATP5F1B WSB2 SKIC3 SLC39A6 PSMD10 OSBPL9 MTX2 EIF3E COPS2 HSP90AB1 GDI2 FNDC3A DHX29 DAD1 DHX15 TFB2M LARP4 SEH1L ATP8B1 EIF3A SARS1 SLC39A14 HSD17B11 GGCT RAB1A IDH3A SLC30A9 UBL3 RPL8

Column: HSR2-7-e2079-s006.xlsx-Betweenness-Unnamed_1
Genes (10): DDX21 EEF2 DLD HSP90AB1 SEC61A1 SRP54 RPL8 SLC30A9 RANBP2 RAB5A

Column: HSR2-7-e2079-s011.xlsx-TF-gene_node_table-Label
Genes (44): GATA3 FOXL1 TEAD1 CREB1 GATA2 RPL8 JUN SRF YY1 RANBP2 MEF2A RAB5A SOX5 NFKB1 ELK1 PPARG SRP54 ZNF354C PRDM1 TFAP2C E2F1 STAT3 TFAP2A EEF2 SREBF2 TP53 NKX3-2 DLD HSP90AB1 PDX1 ARID3A NFIC NRF1 SLC30A9 SEC61A1 NFYA E2F6 POU2F2 DDX21 PRRX2 FOXC1 RELA TP63 USF2

Column: HSR2-7-e2079-s003.xlsx-DisGeNET_top_10-Gene
Genes (6): EEF2 SRP54 SLC30A9 DLD SEC61A1 RANBP2
